Paper: PMC4201740
Gene lists read by software from the paper's tables and supplementary files (Rummagene). Names were converted to human gene symbols, whatever the organism studied; row order is not kept.

Column: 13075_2014_465_MOESM2_ESM.xlsx-upregulated_mRNAs_in_4_of_5-Unnamed_2
Genes (314): FRMD8, LARS1, CRELD1, TOLLIP, PHETA2, TMEM167A, PRRX2, EDA, SLC5A3, NFIL3, ANAPC1, NEU4, TRIR, KIN, RPL31, PITPNM3, VPS52, RAB5IF, HNRNPA0, FXYD6, NEFH, PCDHB4, SCIMP, CTSG, METTL26, BARX1, POLG, FHL3, MICA, EXOG, CFAP20, VEGFA, CCDC93, ZNF646, CCNI, MAN2B2, H3C4, SLC25A43, SLC5A1, PTPN5, GPM6A, TAX1BP1, RPL18, EIF2B3, CIC, ADAM28, PTRH2, ERI3, UBE2G1, SERTAD1, PGK1, METTL23, PALM2AKAP2, KLC1, CCDC90B, PPP1R3G, SLC3A2, PLPP3, TMEM167B, UPF2, QRFP, MBD4, OR52L1, EPB41L5, TRIB3, IL16, NTRK2, ATP6V0B, RABL2A, MED11, SLC50A1, EIF3I, PPP3CA, AGAP5, PRMT2, DBNL, SRPRB, CLDN14, ARHGEF25, SUGT1, KLK12, SLC35A2, IRF9, CYTH4, ZNF275, BTF3L4, SANBR, SCARB2, SLC28A2, MOAP1, COX17, STBD1, MRPS14, PDE4A, C1orf122, LPP, COLGALT1, TEAD4, P4HA1, TERF1, RGPD8, PBX2, SGMS2, INHBA, USP40, WDR20, ZNF624, ING2, LRTOMT, RNF19B, PLXDC2, NUDT16, RAC2, SLC29A3, STRADB, ABCB6, ANKRD1, EIF3CL, RIOK2, IGSF8, DYNLL1, EDAR, COA5, GRM2, ZNF383, FAM43A, NXT1, KCNC4, SDHB, ADORA1, UBE2B, TXN2, CALN1, DBI, BAG6, DUS3L, HJV, DYRK4, CPQ, LYSMD3, MRPS12, MAPK1, RASAL3, STAC2, AAR2, ALDH16A1, CHST12, CA9, RPLP1, CLPTM1L, VEGFC, EWSR1, C1orf210, ZNF251, TMEM147, ZNF84, ANG, PSMG3, CAMKK1, SCARF2, CCDC28A, ADGRF1, NRBP1, ST6GALNAC2, PRKCI, CA1, ST6GALNAC1, KBTBD7, MPI, PFDN2, BBC3, AMY2B, RIOK3, PIWIL4, MRPL36, IARS1, NANOS2, GIMAP1, CAPZB, GNAS, GLIS2, LRRC4B, COMT, FBH1, NLGN2, PDGFRL, ERP44, H3C1, FLCN, SLC1A5, GADD45B, MDH1B, RHOT2, SHOX2, GABARAP, MRPL43, B4GALT7, ELMO2, RAMP3, SLC22A9, TRIM34, MSRB2, FAM117A, GZMB, KCNIP2, DALRD3, AKIRIN2, BEND6, CBX3, ZNF404, NBPF1, SMAD2, TECRL, KRT16, DNAI4, KBTBD6, TSPO, TSPAN2, FAM89A, SAMD4B, H4C13, PER3, CFD, EXTL2, TLNRD1, DIS3L, PRR5, EIF2A, TSPAN31, GOSR2, TUB, OTOP3, BUD31, MAP1A, COMMD3, ZNF394, CCL3L1, TSKU, CYB5D1, HEXA, STK4, WDR41, PDCD7, CARD14, ZCRB1, B3GALT4, RBMX2, PEX39, NKX3-1, SHC1, FAM8A1, ZNF584, KCNJ2, DTL, DNAJC4, MCM7, CYB5A, COL27A1, ARMCX1, CFHR4, ACE, SEC61A2, SOCS5, HSPA1A, ATP6V1B1, CMTM7, CD74, AKR7L, CYP4F8, STIM2, MAP3K20, TESC, RAPSN, TSLIG3C, RRAGA, ZNF830, ABCF2, SPEG, CDK9, IER5L, RO60, ARSA, SLC27A1, U2AF1L4, HNRNPF, NOTCH3, MEPCE, RTL8C, MMP28, CIMAP1B, NUDT5, FLOT1, SOX6, WASHC3, LAT, BRWD1, ORC5, MRPL52, TARP, CYP26C1, SPOCK2, AIP, NT5C, FBXO2, PIGY, TRAPPC12, SPG21, TP53RK, SFXN5, EFS, MED8, INSC, RPS19, JADE3

Column: 13075_2014_465_MOESM2_ESM.xlsx-upregulated_mRNAs_in_all_5-Unnamed_2
Genes (633): SIAH1, STARD8, FBXO7, PABIR2, PEMT, CYP26B1, SEMA7A, EIF1, PLPP5, VMA21, SLC36A2, RELL1, AMZ2, ZNF7, SFT2D3, DLX4, SERPINE2, C1RL, BNIP3L, CELF6, PMVK, CRIP1, AMPH, CNR1, SMARCD3, CLEC3B, ST3GAL3, ABCB11, FOS, DBP, ID2, ITFG2, SPAG4, WSB1, HNRNPLL, RABGGTA, TCHP, H2AC15, FAM167A, DEFA3, PPP2R2B, GMFG, ZNHIT1, PDK3, PLOD1, VKORC1, TSHZ3, RGS11, MOSPD3, CTSD, BBC3, SPATA22, NUPR1, RAB6C, RSPO3, COL11A2, YBX1, BMP1, BAMBI, HFE, POLR2B, ENO1, ZFX, NR1H3, DNAJC19, RPS2, NOL3, CCL3, AP2S1, BCL7C, NDUFAB1, RPS29, HMBOX1, H3C3, XCR1, SNX6, KCTD12, MLEC, TIMM44, NXPH4, MAMDC4, ITGAM, SNAI1, MX1, RNF19A, S100A8, TSR3, H2AC11, B3GAT1, ZCCHC3, FAM162A, DPH5, H1-10, MTDH, KCNG1, FUT3, STARD10, FUNDC2, DOK2, ACTG2, SLC6A18, RNF166, HNRNPDL, WDSUB1, MARVELD1, NQO2, TBCA, PRDX5, RCAN1, PGGHG, RBM5, RAB28, ZNF521, NOSTRIN, LPAR4, KLHDC2, SERPINA3, PFDN5, PF4, BCL2L10, COA6, ST6GALNAC4, FMOD, GUSB, MLPH, KLHL5, LRP1, COX7C, COXFA4, CHSY1, H3C11, H2AC16, FCN2, TOB1, SPATA31C1, SPARC, FST, CCDC97, CLNS1A, MS4A12, SIVA1, CCDC91, BACC1, CAVIN3, GALNT1, CAPS, ODC1, RPL41, CIMAP1A, ANO6, GPR25, CST2, LTBP4, TRIM14, ERCC1, SENP6, COMP, LFNG, CYTH1, PDE4B, RFFL, DARS1, GAS1, RUSF1, IRF5, H2AZ2, RASL10A, CSF3R, MKNK2, DCTN3, FKBP8, PGF, SCRG1, H3C7, FKBP2, SLC26A1, ANGPTL6, CDC23, CYP1B1, CAMP, EEF1B2, ATXN7L3B, MCL1, ASAH1, H1-1, PTP4A3, RRAGC, MT2A, SCX, METRNL, H2AC4, TPCN2, TNPO2, PRELP, COL1A2, CATSPER2, SPATA31A1, H2AC13, CMTM5, SCG5, HNRNPH3, FNDC1, URM1, INTS3, P3H1, IVNS1ABP, SERPINA5, SFSWAP, APLN, NBPF14, ABI3BP, TWIST1, IFT43, S100A9, TGFB1, ARHGAP27, BOD1, LYPD5, MFAP4, PURA, KLHL21, LAMA4, RPL31, BRI3, ERGIC1, PAFAH1B3, S100A1, HMGA1, RMND5B, HSPBP1, RASD2, ZFP36, CIRBP, PLPP3, PKN1, CFAP36, FUT4, IDUA, CRLF1, DOK3, ZFTRAF1, KLK3, CTSF, SOX11, MYH2, VGLL2, SDHD, H2AC21, NOC3L, BCL2L2, RPL15, OBSL1, PTGER2, HTRA1, GNG4, RNF138, RP9, RNF39, RPN1, PPBP, SF1, PTGES, ZNG1F, RPS25, HBB, MFN2, NPC2, ITGBL1, RUFY1, NFYC, LRRC15, ZNF337, PCBP2, HHIPL1, CUTC, NKG7, PAM16, MMGT1, SH3BGRL3, JUN, NEK6, TC2N, ARRDC3, PRDX6, TMBIM1, RBM38, PYCR2, H3C15, GTF2A1, H2BC11, SNCA, MAFB, LRRC59, ZNF22, SAT2, RNF19B, NCAN, HTR3A, H3C13, BOLA1, LRPAP1, DICER1, CREB3L4, PKD1, ZNF787, MED15, XPOT, CSMD3, BTG2, H3C2, CLTB, HLA-DRB1, CHN1, H2BC15, RPL36, ANKRD37, SLC5A10, RPS6, KIFC3, UBE2G2, CD74, ITM2C, CDK2AP1, MGP, CLN5, HBA2, PMM1, LTBP1, PMP22, PLCXD3, MT1X, SMCR8, ZSWIM7, PLXNB1, KLC2, H4C2, MAGIX, ZCCHC24, SC5D, SBNO2, CNMD, ITGB1BP1, SLC38A10, ARAF, HSPA1B, C1orf21, GAS6, RPL13, FAM50B, CHI3L1, MBP, SLC75A1, CCND2, COL9A3, ADAMTS13, CRTC2, CDHR5, SEC31A, CILP2, COPE, ACP7, RGS2, COL2A1, EIF4A2, DGKZ, ZNF14, KRTCAP2, NUDT16, HBD, CYP4F11, SLC41A3, TIMP1, ARHGEF9, PGAM2, PTPRB, KDELR3, PPP4R3B, CEBPG, SNRPB, HBA1, SOCS3, JUNB, HMGCR, RASSF7, POM121, PANK2, PDE4DIP, POSTN, POLR2J2, ATF4, TRADD, GYPC, TRPV4, ATRN, PRDX4, LTBP2, CARF, HSF1, DLGAP4, PRKAR1B, WASHC5, COXFA4L2, TNNC1, PLXNB3, MATK, VTI1B, EIF3C, COMMD6, CLK1, TBXT, SCARA3, H2BC12, ZNF853, CAV1, BCCIP, HPN, HES6, PPP1CA, KCNK6, LTA, DYNLT3, CYTH3, H3C12, NDUFA7, LOXL3, HLA-DRB5, CD99, GSX2, UNC50, RPL27, AEBP1, SAE1, MEN1, ANKRD9, ANAPC16, FOXO1, SLFN12L, ANAPC5, SLC22A1, NDUFAF3, ARL2BP, B3GNT7, PRM2, NUCB2, KIR3DL2, SOCS6, MAGEA6, S100A4, ENOSF1, POLR2C, SYPL1, DNAJC9, CP, TIMP4, RNF126, TFR2, KLF2, QSOX1, NETO1, RABEP2, GLT8D2, C7orf57, SMAD3, GPR146, ACAN, CHPT1, KLF9, FLRT2, CST3, ANGPTL4, HSPA5, FRRS1L, FSTL5, SRSF10, CEBPD, TGIF1, SNX15, CHI3L2, OSBPL9, CRTAP, UBXN11, HADH, SYT2, VPS28, SULT1A1, MYBBP1A, ALOX15B, TREM1, LGALS3, FLRT3, ZNF234, NCDN, PRDX2, TUSC3, RPL19, NXF3, ANKH, PABPN1, TAF9, COPZ2, AHNAK, RIOX2, CETN2, RER1, MALSU1, AHNAK2, CD81, URGCP, SLC25A37, SELPLG, LAMTOR1, H4C6, TNNC2, FAM180A, RAPH1, BAG1, MACO1, MYO1C, GLTP, TMEM45A, TMEM128, FGF7, PURB, MFGE8, PCOLCE2, CES2, DCN, CCDC9, TNFAIP6, SSR4, RGCC, CCL5, BTRC, SFRP5, TSPAN32, ICAM3, TRPV5, SNX8, WDR82, DAD1, SNX20, TPM1, MXRA8, FAM229B, SAA1, SLC52A1, SKP2, FOXF1, NUDT6, LUM, SGK3, HK2, MRO, SFPQ, PODN, CEBPB, IFT20, H3C8, NFKB2, SIGIRR, H2AC19, GLRX, SH3TC1, RPLP1, LANCL1, HAX1, DEPP1, ORC4, SRP72, BCAS2, CLTA, STX8, GPM6A, PPP2R1A, PTTG1IP, PML, GOLGA8B, THAP8, TRMT112, RGS16, IFI16, PCBP1, RAB11B, DEXI, BRK1, TIMM29, FPR1, PPIG, ENO2, MEF2D, H3C6, MPLKIP, AP3M2, TMBIM4, CAMTA1, OFD1, ACRV1, H4C5, IGFBP4, NRN1, SIGMAR1, GAPDH, PDPN, THADA, ECM1, SLC16A3, PVALB, GREM1, COL8A2, H2BC3, H4C4, TLR9, EIF6, SEC22C, KIF9, RPL22, SYNPO, H2AC7, CAST, TNNT3, IER2, DPY30, NSD2, DSEL, KLF4, RARS2, C12orf57, FABP3, NSG2, FN1, CITED2, TXNRD1, EIF1B

Column: 13075_2014_465_MOESM2_ESM.xlsx-downregulated_mRNAs_in_4_of_5-Unnamed_2
Genes (69): SLA2, IGFALS, DEDD, TMEM230, TPD52, PEBP1, AQP1, F2RL1, FOXC1, TMPRSS2, EDNRA, PRPH, ANXA11, PSMC6, CD24, PFKFB3, MTHFD2L, KRTAP19-2, FXYD3, SCO2, ARPC3, MYL6, MMP2, SPHK1, CKB, ATP6V0A4, TSSC4, YIPF4, UQCRH, ATG9A, UBE2C, SUOX, PDP1, AMDHD2, MARVELD3, TAF12, SLFNL1, CDON, CD164L2, PTCH2, GCAT, TNXB, HERPUD1, CTSB, UBAP1, ABTB3, SSX2IP, SCOC, GPR155, CCDC178, DYRK2, FPGS, ATP6V1H, SNX6, ST6GALNAC6, LSS, ARF5, SLC25A29, GNG13, KRT75, ZHX1, MRPL51, YWHAH, PIGT, DNAJB5, ZDHHC13, HNRNPK, FBLN1, ZAN

Column: 13075_2014_465_MOESM2_ESM.xlsx-downregulated_mRNAs_in_all_5-Unnamed_2
Genes (230): MRPL4, NCOR2, CHD5, KIAA0319, RPL32, CDKL5, VAX2, ADAR, FGFR1, BCAR1, FAM3C, ATP5PD, BCAP29, MPDU1, RBP4, GPR108, WIPF2, PHLDB2, POLR3D, SNORC, ZSCAN18, SLF2, MANBAL, FGF13, PRR5L, CSNK2A1, HAVCR1, SMAGP, BRD9, KCNN4, EIF2AK2, ORMDL1, SWT1, BTNL3, RBFOX2, ANAPC11, CTBP2, GAMT, RPL35, TRAPPC5, B4GALNT2, LYSET, SLC22A17, ERLIN1, NUP62, ACTB, ALLC, RASSF7, SMARCA4, KIFC3, SP1, SAR1B, RNF14, CCN1, NDUFS6, NLGN4Y, METTL26, NACA2, PPP2CB, TIPARP, RAI2, TSPAN4, ADM, SLC7A6, COL4A3, NLE1, HPR, TACC1, SYBU, HNRNPL, NFIA, PLAGL1, SOD3, NGDN, ZNF84, EME2, PRDM2, PYGO2, MROH1, QRICH1, MAZ, PCBP4, MAD1L1, NGEF, LY6G6F, PRR5, CTIF, COL3A1, MFAP2, ZNF324B, SLC16A3, PARP16, ILDR2, FAIM, NDRG4, MIMS1, TMEM230, EGR2, PORCN, SLC10A3, CCNE2, RPL4, DISC1, FAU, GLRX2, SLC35E2B, SLC43A3, TNFSF11, MEST, LGMN, LCOR, ANKRD50, MPRIP, SPRED1, KRT20, PRR5-ARHGAP8, SLC36A3, USP20, NEIL2, PBX3, POU5F1, STUB1, CPNE1, ATP8B3, RPS24, BPGM, CCDC30, NLGN4X, SNUPN, JDP2, DAG1, EPHX4, RBM24, CHD3, TBCCD1, COL5A3, SDF2L1, FBXW8, CCDC85B, SF1, WNT2B, PRRT1, MKKS, CD1B, GRIPAP1, CRIP2, RETREG2, TEX11, SBNO1, NFKBIB, SLC25A11, MGST1, GNE, SIPA1, P2RY2, CUL7, CYTL1, PLBD2, SC5D, SYNJ1, ZFAND5, BLVRB, GFI1, KLF8, STRIP1, SMIM29, CPT1B, MT1G, GIT1, TRAPPC10, ATP5ME, DIPK1B, TMEM132D, CSF2RA, FADS2, TOP2B, TMEM253, MLNR, UBA1, ETFA, STC2, OTUD4, KCNK5, SMAD1, POLE3, PARVG, OSGEPL1, YTHDF2, GASK1A, PRMT3, FBXO32, IRX2, RASD1, ADD2, RNPS1, GRN, IL27RA, IFTAP, IRAG1, GUCY1A1, KLF10, EFCAB5, TAPBP, ATP13A2, PEX5, WDR70, GLTPD2, TOX2, ASRGL1, TMEM177, PES1, CAMKK2, GGT6, GREB1, RPS10, CLU, PODXL, SNU13, GRK1, EGFL7, TUFT1, KRT19, BTBD3, FASTKD4, APOD, PFKFB2, CMIP, GAGE10, RIBC1, ARHGEF1

Column: 13075_2014_465_MOESM1_ESM.xlsx-Upregulated_mRNAs-Unnamed_2
Genes (131): KIFC3, THAP8, RAPH1, RGS11, ZCCHC3, RUSF1, BACC1, SFRP5, INTS3, ITGB1BP1, RCAN1, ITGBL1, SC5D, CAMTA1, SIAH1, SCARA3, HMGCR, SNCA, SLC26A1, TPCN2, GREM1, COL1A2, P3H1, GTF2A1, JUNB, MFAP4, PMP22, SNAI1, CTSD, LOXL3, ATF4, MAFB, ATF5, TC2N, PDPN, DEPP1, ACAN, PRELP, BCL2L10, FBXO2, TOB1, PPBP, FUT4, KLF4, NRN1, HBB, KCNG1, DCN, CNMD, PCOLCE2, FPR1, PLXNB1, CYP1B1, SCRG1, RNF39, DLX4, ADAMTS13, THADA, S100A1, GAS1, COMMD6, ZNF234, CCL5, MAGIX, NCDN, SPATA31C1, HBA2, PEMT, HSPBP1, CCND2, TXNRD1, HBA1, S100A9, CEBPB, NCAN, POSTN, ID2, LRRC15, NXPH4, CHSY1, NQO2, SMAD3, SAA1, ENO2, ANKRD37, CHI3L1, MFGE8, ARHGEF9, TMEM45A, PTPRB, H3C8, LTBP1, AHNAK2, NSG2, FLRT2, CSF3R, PTP4A3, HFE, LAMA4, SERPINA3, COL8A2, COXFA4, SF1, APLN, IGFBP4, HTRA1, ITFG2, HMBOX1, PF4, HES6, PTGES, SLC25A37, FN1, SPATA31A1, H3C2, TNFAIP6, SLFN12L, RBM38, NKG7, LUM, H2AC11, PPP1CA, DGKZ, TREM1, TWIST1, SKP2, DICER1, RASL10A, PKD1, GLT8D2, FUT3

Column: 13075_2014_465_MOESM1_ESM.xlsx-Downregulated_mRNAs-Unnamed_2
Genes (111): NUP62, STC2, PRR5L, FGFR1, ARHGEF1, TACC1, RBFOX2, PARVG, ZNF324B, SOD3, CPNE1, ZNF84, TOX2, VAX2, PPP2CB, PRRT1, PORCN, PRDM2, TMEM230, SBNO1, LGMN, KCNN4, ANKRD50, PRR5-ARHGAP8, PLAGL1, ALLC, TMEM132D, USP20, TMEM253, KIFC3, TMEM177, TUFT1, B4GALNT2, CCDC30, SF1, SLC22A17, APOD, SYBU, NGDN, ERLIN1, ANAPC11, PLBD2, MRPL4, SLC16A3, MANBAL, GUCY1A1, CUL7, RBM24, MROH1, SNUPN, GASK1A, SLC35E2B, BCAR1, TSPAN4, GNE, P2RY2, IFTAP, EFCAB5, SLC43A3, NDRG4, KLF8, BTBD3, KLF10, RNF14, POU5F1, NDUFS6, GLRX2, PRR5, FADS2, YTHDF2, ATP8B3, SIPA1, CAMKK2, NLE1, GFI1, FAM3C, LY6G6F, MIMS1, FASTKD4, LCOR, ZSCAN18, GPR108, BRD9, PODXL, PFKFB2, IL27RA, MKKS, MEST, MFAP2, UBA1, GRK1, SC5D, TRAPPC5, NGEF, RAI2, PHLDB2, SLF2, GRIPAP1, IRX2, SAR1B, LYSET, RASSF7, IRAG1, SNU13, ETFA, SWT1, SYNJ1, EGR2, DISC1, KIAA0319, QRICH1

Column: 13075_2014_465_MOESM6_ESM.xlsx-CNC_network_nodes-Unnamed_3; 13075_2014_465_MOESM6_ESM.xlsx-CNC_network_coexpression_pairs-673_pairs_of_co-expression_coding_and_noncoding_genes
Genes (184): GNE, NUP62, RAB6C, PPP2R1A, DEFA3, B4GALNT2, BCL2L2, MT1X, TSPAN4, PODXL, SIGMAR1, COL2A1, DEXI, PRR5-ARHGAP8, RPL4, GRIPAP1, EIF1, PRELP, PTPRB, ANO6, GPR146, MFAP2, FUT3, TOB1, KLF10, SLF2, SYNJ1, RNF14, PRDX5, PLAGL1, ANKRD50, GASK1A, PPP2CB, RBFOX2, FAU, MLEC, NDRG4, RAB11B, ERLIN1, ZNHIT1, RBM38, CYTL1, SPARC, TWIST1, C12orf57, XPOT, H4C2, SLC25A37, SYPL1, KIR3DL2, MEF2D, HAVCR1, NGDN, ITGBL1, PTRH2, RPS29, RPL35, RPL19, SBNO1, H2AC11, APLN, RARS2, BRD9, APOD, HBA2, TRAPPC5, KRTCAP2, H2AC16, SOD3, ZNF84, COXFA4L2, PHLDB2, WASHC5, RPS10, C7orf57, SCX, ATXN7L3B, RPLP1, STARD10, CLEC3B, CD99, MROH1, DLX4, SLC26A1, FADS2, TRIM2, LGMN, COX7C, DNMT1, S100A4, RGCC, BACC1, RELL1, H4C5, RGS16, NFYC, GRN, CCDC85B, H3C13, KLF4, RPL27, CEBPB, ARHGEF9, ADM, TXNRD1, MBP, LUM, DAD1, HBB, YBX1, MT2A, RP9, HSPA5, GSX2, RIOX2, TBCA, PCBP1, GRK1, ZPLD1, MLNR, SOCS3, RPS8, BTBD3, PEX5, GFI1, ERCC1, JUNB, HBA1, SULT1A1, MIMS1, IL27RA, ARAF, GLTPD2, ZNF324B, EIF4A2, SNX15, KIAA0319, MYO1C, RHOT2, MFGE8, CNMD, HTRA1, SLC36A3, PKD1, GAPDH, KLF8, CHI3L1, MALSU1, SERPINA3, BPGM, BRI3, INTS3, CRLF1, ZCCHC24, ACTB, TREM1, H4C6, RPS6, NDUFS6, HSF1, RER1, NKG7, SPEG, H2BC11, CRIP2, HMGCR, ZFP36, HRCT1, PCOLCE2, MFAP4, LRRC15, MANBAL, ATP8B3, COL1A2, FNDC1, MKKS, PARP16, PPBP, SNORC, POLR2J2, SNUPN, QRICH1, WDR82, NCAN

Column: 13075_2014_465_MOESM3_ESM.xlsx-E-lncRNAs_and_nearby_genes-Unnamed_8
Genes (24): PSMG3, FAF1, PCBP1, NBPF1, MAD1L1, NDUFB8, TRAPPC1, PDPN, ING5, NEU4, GYG2, BOK, IGLL5, RER1, LRRC8B, PANK2, PRKCZ, ALOX15B, CD99, RGS2, GRK1, MALSU1, PRRX2, PRDM2

Column: 13075_2014_465_MOESM3_ESM.xlsx-lincRNAs_and_nearby_coding_gene-Unnamed_8
Genes (59): CDC7, HCFC1R1, OR2H2, DBI, RIOK3, RIDA, WDR41, B3GNT7, PRKCZ, PURA, CTF1, HTR3A, RER1, FADS2, LAMA4, PCBP1, GLIS2, MTDH, MAP3K6, SDHD, ZNF830, USP8, SNX6, SIVA1, TARP, MLPH, LAPTM4B, PLXNB3, ERBB2, CHI3L1, LARP1, TRAPPC12, RAB3IP, AAR2, P2RY2, TMEM177, ADORA1, NDUFS4, HMGA1, AHNAK2, TBCA, ADAMTS15, ZNF275, SDHAF2, MGRN1, BTG2, ADSS1, STRIP1, RPL34, FAM229B, AKR1C1, ARMCX1, GOSR2, SLC6A18, PRR14, IL37, PRELP, NLE1, KREMEN2
